Paper: PMC7348995
Source: Rummagene, which extracts columns of genes from supplementary tables. Genes are given as human symbols even where the study used another organism, and not in the table's order.

Column: genes-11-00684.nxml--Gene
Caption: Xq28 gene Fragile mental retardation 1 (FMR1; MIM 309550; Figure 1 and Figure 3A; **Table 1**)  Unstable disease repeats and methylationBSSEPM1AFXSFRAXEFRA2AFRA7AFRA12ANIIDALS/FTDFRDADM1
Genes (11): AFF2, AFF3, C9orf72, CSTB, DIP2B, DMPK, FMR1, FXN, NOTCH2NLC, XYLT1, ZNF713

Column: genes-11-00684.nxml--Locus_Disease
Caption: Xq28 gene Fragile mental retardation 1 (FMR1; MIM 309550; Figure 1 and Figure 3A; **Table 1**)  Unstable disease repeats and methylationBSSEPM1AFXSFRAXEFRA2AFRA7AFRA12ANIIDALS/FTDFRDADM1
Genes (6): AFF2, CSTB, DMPK, FXN, GP1BA, NOTCH2NLC
